Paper: PMC3680918
Source: Rummagene, which extracts columns of genes from supplementary tables. Genes are given as human symbols even where the study used another organism, and not in the table's order.

Column: bcr3232.nxml--Gene
Caption: their fold-change in expression following the modulation of AR-ERK signaling (Figure 1A and Table **2**)  Fold changes of molecular apocrine-signature genes following treatment with AR and MEK inhibitorsPIPDUSP6S100A8FOXA1TFAP2SOX11BANPPER2TFF3AZGP1
Genes (11): AR DUSP6 PIP SOX11 TFAP2A TFF3 FOXA1 AZGP1 PER2 BANP S100A8

Column: bcr3232.nxml--Tx
Genes (10): AZGP1 S100A8 TFAP2A SOX11 DUSP6 BANP PER2 PIP FOXA1 TFF3
